Paper: PMC5346251 (part 2 of 3)
Source: Rummagene, which extracts columns of genes from supplementary tables. Genes are given as human symbols even where the study used another organism, and not in the table's order.

Column: 13075_2017_1263_MOESM1_ESM.xlsx-Lincs_Signatures-Unnamed_12
Genes (276): RNF39, SPAG11B, PDZK1IP1, PDLIM1, OGN, SV2A, ALDH5A1, ZNF471, MTMR7, SLC35E2B, TNNT3, GPR173, GABRD, TNP2, SLC7A4, HCRTR1, ZBED2, GABRG3, HOXD12, HOXC6, F2, MRC2, TEX11, KCNJ12, PTPRT, CRCT1, ANOS1, ATOH1, TRAPPC6A, ARHGAP6, FCER1A, C9, CYP2J2, THNSL1, CCR6, SMR3A, LECT2, ELOA2, TSPAN1, CST1, CTSZ, PPARGC1A, RHCE, GPR50, PARD6B, ARHGEF38, CEP70, GTF2A1, CLPS, PLVAP, SERPINA3, KIF22, ZNF440, LTB4R2, SCNN1A, HTR1A, LUM, STC1, ASTN1, PIK3R3, CD79A, SEMA3B, TIGD6, OMP, YPEL1, EIF4B, PTMS, ADGRA3, TBX5, OPRL1, CDH1, RAD21L1, GATA1, PITX3, SERPINB13, DSC1, CCL27, MB, MYOG, AKR1B1, CELA2A, LMO7, MASP1, SNED1, POU3F2, TNFRSF11B, GPR20, SHC3, PLPPR4, PIEZO2, AKR1B10, COX7A1, ZNF415, IL12RB2, AMBP, FZD8, APBA1, PKIA, EHD3, SPINT3, SCARB1, HRK, GRAMD1C, PAX7, MUC2, IFNA1, COL2A1, ATG16L1, PRR5, CHRM4, GPR27, NES, IL17RC, KIR2DL1, REG1A, NPPA, IL2RA, METTL2B, HOXD3, SPAG11A, CRYBB1, GFRA4, ITIH5, ZNF257, NMB, PKP1, NR3C2, KIT, CD1B, RAX, SLC19A3, CELA2B, KRT16, GATM, CYP3A7, MAGEB3, SERPINB4, P2RY10, ITM2C, CRIP2, GPLD1, ANAPC13, RPE65, FGF17, MAFK, FOXN1, MYOC, LMAN1L, KRT17, SLC5A5, HDAC11, DNM1, SCNN1D, CDX1, TSNAXIP1, NDRG2, CNN1, CD1C, PRB1, UTP20, CALY, CCL25, AHNAK2, FZD7, CYP2F1, NAALAD2, CD79B, RNF32, MYL1, DNASE1L3, CCR3, SLC25A4, MYH13, TNFSF18, FAM186A, SPAG8, NFASC, TNFSF11, XPC, ZSCAN18, TRPC7, DRD3, MYH1, FLG, TRPC6, KISS1, MXRA8, SYT17, LRRN2, ALOX12B, VTN, PLCB1, TAT, ACSM5, APOB, PIK3IP1, GRP, SRY, NDOR1, KCNE4, IMPDH2, GUCY1A2, GPR31, LENEP, HSPB3, NCOR2, SMAD9, PTP4A3, IL17A, CEP68, OR2H2, KANK2, IL12RB1, MAS1, SNCG, GLB1L2, MMP26, EEF1A2, TTC21B, SOX21, EXTL1, CA8, MUC3B, MEGF6, LGALS13, MST1, APOA1, ABCB4, DCC, NEUROG2, SCT, F13B, CD1E, FAN1, CERS4, FBXO24, RLN1, INSRR, SHBG, VCX2, ANP32A, ZNF428, FGF6, BMP4, HIP1R, GH2, KCNK15, PTPRN, PGBD5, MALL, NEU3, RARS2, PI15, ELAVL3, HOMER2, LRRC49, ACR, EFNB1, KCNG1, PSORS1C1, ITGA2B, SOX9, GRIP1, LGALS14, JAM3, CAPN5, EEF1B2, LY6D, SEMG1, NEUROD1, USP53, GALR1, TNR, BCAS4, P2RY14, NUAK1

Column: 13075_2017_1263_MOESM1_ESM.xlsx-Lincs_Signatures-Unnamed_13
Genes (462): NEU1, CCR1, IMPA2, GBP1, LIN7A, SQOR, VIM, TDRD7, CD101, UFD1, STX4, RBM42, DYNLT1, UQCRC1, IDI1, ZYX, SNX17, HIGD1A, H1-10, PSME3, HMGB2, GNG5, SERPINB1, RIGI, LGALS3, PPP2R3C, TLN1, XRCC4, YWHAH, GRN, STOM, PUDP, RENBP, CORO1C, GAPDH, CAPZA2, NCSTN, OAS3, CD14, IRF7, APLP2, F5, SLC9A1, RRAGD, GMPR, SUMO1, NFIL3, CENPM, TNS3, CAST, ATP5PD, PSMB7, ANXA3, PPP2R2D, ASAP1, COPB2, STX11, PLEK, IFI35, TOLLIP, TFEC, ANXA1, MTMR14, UBE2L6, TSPO, KIF20A, FFAR2, CLEC3B, LAP3, COX6A1, GLB1, PAFAH1B3, SP110, COMMD4, HERC6, SAR1A, DDX60, ISG15, LMO2, NAGK, PLCG2, CHIC2, CBR1, IGFBP7, PRKAG1, FCGR2C, LEPROT, RAC1, HLX, SUPT4H1, PNPLA6, LCP1, PFN1, CDKN3, PDLIM7, CHST12, ABHD14A, LILRB1, S100P, MARCO, TGFB1, NCF4, SLC4A2, ZMAT5, TRIB1, IFITM3, LY96, RNF19B, MX1, LYL1, OASL, FAR2, RIN2, SH3BGRL3, ARPC3, SCPEP1, CASP1, SNCA, FMNL1, SAT1, CRISP3, SIGLEC1, NOTCH2, JTB, CD63, SPI1, PPP2CA, NRDC, EHD4, TREML2, TLR7, STIMATE, LDHA, USP18, FTH1, GRINA, ACTR3, ARNT, UCHL3, VCPIP1, SASH3, TRIM22, LILRB3, TAP1, LY6E, NOP10, KIAA0319L, RARA, PPP1R11, EGF, FCAR, TMEM50A, S100A12, PSMC3, FKBP1A, NMI, BLOC1S1, SAMD9, STK24, ARF4, FCER1G, SLC25A37, PLBD1, S100A9, GLUL, IL15RA, ACIN1, IL1R2, SURF2, BSG, COMMD3, IFI30, UCK2, TMEM183A, CUL1, CALM2, FNDC3B, TMEM11, RNF13, MLX, TMX2, FBXO7, LAMP3, TOR1A, ADA2, PML, ARHGEF40, UBE2Q1, NPL, SPATS2L, IFITM2, SRRM1, SLC31A2, TIMP2, SELL, HERC5, HPSE, NUCB1, CDK5, PCGF1, PSMB9, SUB1, ANXA2, RRM2, ORMDL2, RBX1, MYD88, CEACAM8, UVRAG, ISG20, JAK2, ETFB, CEACAM6, NFE2, MICU1, UAP1L1, BIK, ARF1, NUSAP1, UBA1, IFI44L, NDUFS3, GSTO1, PLAAT3, SVIL, CD53, TFPT, VPS28, EIF2AK2, CST3, FGR, H2BC21, SH3GLB1, PTTG1IP, IFIT5, ODC1, PDIA5, BCL6, IFNGR1, CHSY1, CHI3L1, EMP3, PEF1, ALOX5AP, RTL8A, PRDX1, TM9SF2, ADIPOR1, SLIRP, NPTN, PSMA4, SLC25A3, STXBP2, TMEM140, ATP6V1D, FDFT1, DRAP1, RNASE2, CDA, DEFA4, COX5B, TOR1B, GINS2, HMGN2, CTSA, SRGN, TALDO1, H2AC18, IFI44, CNPPD1, SCO2, PGD, TLR2, MS4A4A, AHSP, MACROH2A1, IFIT2, KIF1B, NSD2, PSMB3, PARP12, SIGLEC9, IRF9, TUBB2A, CNIH4, H1-2, NARF, LIMD2, AHNAK, LYN, ADM, FOXM1, MMP8, BCL7B, B4GALT5, PGLYRP1, FPR2, H1-0, PAFAH1B1, RSAD2, TUBB, TENT5A, BST2, RAB8A, BABAM1, OS9, PSMB1, MT1X, PRR13, CYB5R4, NDUFB7, CSTB, TMEM127, GCH1, MON1B, MX2, ADAR, H3-3B, SLC37A1, DOK3, SERPINA1, BCL2A1, FKBP5, RETN, P2RY13, PGAP1, NUDT4, CLIC1, ARPC1A, AURKB, LSR, CAPG, RAB31, NAPA, VDAC1, LGALS3BP, ARHGAP26, GMFG, FCGR1A, TLE3, COX8A, TNIP1, ORM1, LGALS9, PCCB, ALAS2, BLVRA, FCN1, ELANE, LCN2, PHF11, FUT4, STAT1, CDKN1A, PPP4C, ILK, BPI, PSMB8, MRPL58, VAPA, NUP58, ATP6V1E1, CLU, MT2A, OLFM4, DYSF, PPCS, PSMA3, CLTA, MAFB, SELENOT, BLVRB, TREX1, ASPM, SRGAP2, HNRNPAB, RAB21, PSMA6, ANXA5, LGALS1, CREG1, PSMD4, CEBPA, UBE2J1, KIF23, FKBP8, CDC20, DDA1, OAZ1, UPP1, HCK, MPO, MT1F, IFNGR2, RNF41, IFI6, TET3, ATP6V0D1, S100A11, BIRC5, PLSCR1, PILRA, TRAFD1, LSP1, TFRC, IFIT3, C1GALT1C1, TRIP12, DHX58, DCTN1, PLP2, SCNM1, IFIT1, NCAPG, PSMD8, IQSEC1, MGST3, SERPING1, OAS2, PLPPR2, CTNNBL1, TBCB, LTF, NAALADL1, CAMP, MNDA, CLPB, RHOG, AIF1, TYMP, IFITM1, DBI, LRP3, PSME1, ITFG1, FANCI, HK3, MT1E, S100A10, NDUFB11, FABP5, SPTLC2, CHMP2A, AKIP1, TMEM59, CHMP5, IL1RN, PSTPIP2, IFIH1, RRAS, IFI27, TMEM158, ZCCHC2, ATP6AP1, OAS1, GK3, APOL6, CYBB, ENY2, ACSL1, KDELR1, NPC2

Column: 13075_2017_1263_MOESM1_ESM.xlsx-Lincs_Signatures-Unnamed_14
Genes (445): IL12B, EN2, TAGLN3, ADD2, SYT1, SIKE1, NDRG3, EXTL2, LGR5, ELP1, SGPL1, GYS2, CRY1, FABP2, PPP2R2B, ZNF783, CTAGE1, BAALC, GPX5, DIP2C, ANGEL1, AARSD1, HNRNPA0, EEF1D, TMEM38B, IFT46, FAM149A, IFT38, RPL26, DNAH2, NOCT, NENF, ACYP2, CLSTN1, CDH4, BRIX1, ANKRD46, PHLPP2, ALK, MAGEF1, TMEM8B, SORL1, ERCC8, NEBL, NINL, GJC1, AKT2, GUCA2A, TRIM32, MUC13, CAPN9, AGFG2, TCF20, JAG2, ADGRL1, CDH10, ERBB2, BAIAP3, KRT5, SOX2, SNX13, HUNK, DND1, PCMTD2, RPL10, CHN2, BMPR1A, INTS1, PTGER3, CAMK4, CDC50B, FKBP4, ZNF253, ATP9B, DNAH17, GAL, G6PC2, P2RY10, ZNF669, UBE3B, ZNF93, PJA1, LIM2, CYP2C9, TTC28, SGK2, RPL21, HPD, DAB1, BEX4, N4BP3, PIAS2, UQCRB, MAP3K14, PIK3R2, SLC41A3, DDX28, ALDH6A1, PRR14L, GEMIN8, PGAP3, TNFSF11, MPDZ, FEV, CELSR2, TASP1, AZGP1, PFN2, RPL7, TJP1, FTSJ1, GFRA3, MED4, ATP4B, TAOK3, KLHL9, HPSE2, RASL11B, HS6ST1, SEMA4G, MYOC, MEAF6, CAMK2N1, PHOX2B, LRCH3, BCAP29, ABCB1, P2RY4, KCNH2, TRPA1, SLC2A2, HNRNPA1, TAS2R16, TP63, NUP160, ADH6, LSS, KDM2A, POMGNT1, ELSPBP1, VEGFB, RPS12, EDAR, PIN4, TAS2R8, RNF43, NPR2, FEZ1, RECK, DIXDC1, DNTT, TARBP2, DPH5, SEMA4C, ACSM3, ZNF571, ZNF180, KTN1, EIF5B, ATP6V1G2, S100A13, UTP25, ESRRG, PPP6R3, SCAPER, GDF11, CTDSP2, MYO1A, NPR3, SORD, GABRA5, KIAA0586, SPINT3, GEMIN2, CACNB3, CHFR, UPF3B, CTF1, CYP3A4, ZZZ3, ZMYND11, RETREG3, USP22, SH3PXD2A, RPS28, SYPL1, GLS, GDAP2, ZIC3, TMEM186, HAUS5, AKR7A3, LMBR1L, IER3IP1, MAN1C1, GRK5, FMO2, GNE, UFM1, KCNJ8, MSH2, ANAPC10, PLG, BMP8B, DOCK1, ZMYM1, MYL1, FBXW4, CIITA, ZNF223, PI4KB, ACSS3, ZBTB35, PRKCH, MBD2, EPPK1, CNR1, CYP17A1, GSPT2, RETREG1, RPL10L, MID2, SGSM2, RGS7, SUMO2, TMEM134, DNAJC4, AKR7A2, S1PR1, NPTXR, ZNF335, DHRS12, RPLP2, SERPINE2, DPT, ZXDB, STXBP5L, CCL13, GPC5, IREB2, RPL18, PZP, DNAH6, MCUB, CERK, ZNF91, SLC25A38, OMD, ATG2B, SIRT5, METTL4, TOB2, MEX3D, GPA33, IL17B, RPP38, ATXN10, TIAM2, EPHA5, ITGB6, CYP46A1, PLXDC1, TTC22, PKIG, METTL1, CTR9, THRA, DHRS3, OMP, BMP5, SLC6A2, ZNF480, SLC25A16, ADGRA3, RPL37A, TCF7L1, CCDC87, FOXN1, DTNA, ABI2, MUC2, AKT3, NMT2, EPB41L1, DDX52, RPS10, IQCK, CYSLTR2, ZNF813, HADH, ARRB1, ADAM30, FAABTP, RREB1, P3H1, GPR17, KRT10, DYRK2, DRD5, TIMM9, COL9A1, OLA1, MCM3AP, SOCS5, NRSN2, KCNK3, MMP11, RANBP6, SORBS2, CBLL1, HIC2, BMP15, BAZ2A, PRDX2, PDCD11, SMG9, SHROOM2, PLCL1, CYP2A7, TRAPPC10, ADAMTS5, CRTAP, CCND1, DNASE1L3, SIX2, OPN1SW, NR0B2, USP20, EPM2A, UST, DHX40, ZNF33B, GPR3, INF2, ZNF556, PKIA, RNF216, BICC1, SLC35E1, DDX54, ZNF484, MRPS27, JPH2, SLC5A2, TMEM59L, SSX7, EEF1AKMT3, CES2, ERGIC3, TAC3, SLC9A5, ZNF665, SPEG, TSSK2, REV1, LPAR3, UNC45A, NAA11, NRCAM, TRAIP, NUBPL, PHF7, NRP1, EIF3M, TMCO6, WDR91, CHRNA6, ATP5PO, XRCC2, DLG5, CDH6, PCSK5, HRH4, OR2J3, SNCAIP, ACTC1, CLDN6, PASK, ZNF506, OR1F1, TTLL5, CSF1, TADA2A, PAFAH2, DNASE1, SGSM3, ATP8B1, FGFR1, TMC6, LRP1B, INHBC, MAPK13, CCR9, FLT1, ACO1, GNA11, RPS6KA5, OR2H2, TAF6L, UPK2, ARID4B, ISOC1, CDHR1, PITPNC1, SRPX, EPHB6, SUCLG2, RPS4X, MORC3, SOX12, AR, POLR1B, APOA1, LEPROTL1, TRPM1, AACS, TNFAIP1, CEP68, HOXC11, TSPOAP1, ALPG, CAMSAP1, SFMBT1, ERAP1, TAS2R9, KCNMA1, ADK, RBFOX2, BRD8, CHMP7, SLC35D1, MLLT11, PTPRR, ZKSCAN5, OR3A1, ZNF3, COL6A2, DECR2, CASS4, MED31, KLHL20, PCDHGA1, RHOBTB3, AK5, H2AX

Column: 13075_2017_1263_MOESM1_ESM.xlsx-Lincs_Signatures-Unnamed_15
Genes (385): POLR1E, MAGEA1, IGSF6, TBC1D4, HTATIP2, S100A12, TNFRSF1B, TMEM43, CD93, IFIT5, IFIH1, USP18, IL12A, FOXP3, GK2, FFAR2, IL12RB2, CDH11, COMP, GTPBP8, ABI2, NUCB2, ATG10, PSMA5, MMP26, KLK2, MYLIP, RPGRIP1, TAPBPL, NOC2L, CKS2, RBM41, BCL2A1, UBE2O, BDKRB1, CASD1, ARNT2, TYROBP, UPP1, FZR1, SLC52A2, IFIT1, TAP1, EMC8, EI24, PKN2, ZNF160, SAMHD1, JADE3, ZNF148, APOBEC3G, CCN5, WWC2, IDS, LYST, GPRC5B, WDR45, EIF4EBP2, GRIA4, TIPARP, GCA, HRG, MAP1A, TNFRSF10C, PAXIP1, TSR1, GBP2, F5, SAT1, UPK1B, CLEC4E, XYLB, DUSP11, ARF4, DNAJA4, RNASET2, RB1CC1, S100A11, CSTB, MT1H, PLSCR2, WFDC2, SQOR, OGFRL1, GPRC5A, APOBEC3B, TDRD7, ZNF266, FLOT1, UST, SH2D1A, IRF7, AGPAT3, CASP1, KIF25, TNFAIP6, IFI44, ATG7, ZBTB18, MEIS1, AREG, CSTA, SCGB1A1, NFE2, MAN1A1, SFRP1, ALDH3A1, DUSP26, MMP9, WAS, POF1B, NCF4, NPC2, RAB9A, PCDHB8, TNS4, DYNLT1, TENT5A, GBP1, KRT23, IFI30, PSG7, PLAUR, KCNJ15, DSN1, CDK5RAP2, CACNB2, REXO2, HSPA14, CHRNA9, FGF18, CAP1, DCUN1D1, PRR13, KCNC4, GSTO1, HSPB2, LMTK1, DTNA, CETN3, SCD, CRCT1, FOXM1, NPHS2, CKLF, CLEC4A, NCOA6, IFIT3, ITIH3, ARG1, CHAD, ZFPM2, ARHGAP11A, NFKBIA, PSMB9, POLB, PGLYRP1, NFE2L2, PCSK1N, ZFP2, PHC1, NMI, CLSTN2, BAZ2B, PER1, ARHGAP1, ACHE, HAND2, CUZD1, UBFD1, CTRL, OAS1, SOCS7, PSTPIP1, TXNL4B, KIFBP, TM9SF1, ABCC4, NUP37, PARP12, USP4, BRAF, TMEM14A, SNX10, NMU, ZNF562, CD63, DNAAF11, POU6F1, PTK6, MNAT1, HERC5, PCNT, ZBP1, ID1, DHRS9, AKR1C3, RAC1, AGER, ASPM, PPM1B, TLR5, CD38, EXOC2, IFI44L, TCTN1, MXRA8, ARF3, QDPR, IFI35, S100A9, OAS2, RABGAP1L, DENND3, GMPR2, SLC12A7, CHRDL1, ZNF282, PUS3, BARX2, ROCK1, BTG3, POU4F1, RNF2, PSMA6, SP110, MAP1LC3B, BCL2L2, GADD45B, SDC1, CABP5, RRAS, FTL, PRMT1, BTN3A2, RIGI, PARP8, SRRM2, PHF14, CSPG4, SPTBN1, SLC22A7, CES1, CASP5, IFI6, IGSF9B, MSRB2, ANXA3, QPCT, B3GNT2, FOXD3, CPN1, RTP4, NCKAP1, CCDC59, GUCY1A2, DIO2, SMURF2, TNFSF10, SERPINB8, GPC5, TLR1, SERPING1, GCN1, KRIT1, TOR1B, ALDH5A1, CSDE1, PHF11, GYPA, FNDC3B, SFRP4, UBAP1, PIK3R5, CYP7A1, SIRAL2, PEX3, SERPINB1, RPS27L, UFD1, TTLL1, PGS1, PHACTR1, CCT8L2, ROM1, SEPTIN4, CAST, CDA, CACNA1G, CAMP, PSME3, PPCDC, NDUFS3, SHANK1, KCNB1, MNDA, PSMB3, CNN3, DCLRE1A, CDH4, IFITM1, CX3CR1, UBE2D3, GABRA2, OASL, BMI1, TMEM121, GNG5, PAK2, RHO, PELO, KMO, INSL5, CDC42, ISG15, MX2, TDRD1, MYH11, PIN1, ATAD5, IFI16, SCN7A, TAS2R9, PRDX4, FXR1, EP400, TM4SF20, DIDO1, GNAI2, SELL, MED8, GPD1L, TLR2, CACNA1F, TIGD6, STAU1, PALMD, IL1R2, PSME1, ANK2, GLRX2, E2F8, PLSCR1, ZNF571, ISG20, ZNF33B, GOSR2, SCO2, ATP6V0E1, HGFAC, PROP1, ATOX1, IFITM2, SACS, NDOR1, DRAP1, CEP72, PPA2, ACAT2, UCK2, FCGR1A, SOCS6, CTDSP1, NRP1, TAS2R13, PRKAA2, SNX4, DNAJC13, ASPHD1, AAAS, METTL9, REEP4, SLC26A6, AKAP10, GNE, TFE3, PSMD3, LCN2, NRDC, RNF24, CUL4B, CEACAM6, TALDO1, GABRD, NUP50

Column: 13075_2017_1263_MOESM1_ESM.xlsx-Lincs_Signatures-Unnamed_16
Genes (384): PRKX, INPP5D, PNOC, RAB21, OR1G1, VCP, PTGDS, KIAA0408, TSKU, WBP11, IL13RA2, DLK1, OPA3, TRIM24, RPS3, FCHSD2, CHRNB3, PAPSS2, MGAT4B, RAPGEF3, GALNS, PTDSS1, IMP3, PCDHA9, PEF1, ATP2A2, PGBD5, THBS2, ZBTB5, STUB1, ANP32E, PCM1, INTS11, SMARCB1, STXBP6, WNT4, PFKFB3, SERBP1, MAEA, SLC22A13, PRPF18, DDX28, ITIH4, CCDC121, RAB33B, APOBEC2, GAL, IL1R1, HTATSF1, DYNC2I1, TTLL5, RPL8, EPB41L4A, TARP, CCNG2, CYP11A1, CORO1A, PHF2, PAM, P2RY6, CDSN, BSDC1, RARA, AP1B1, CRLF2, FZD2, MKRN2, SLC25A6, HDGFL3, FBXO34, CHRD, COMT, GPR17, PRF1, B4GALT3, APRT, ITGB6, BTG1, ADI1, RALY, HS2ST1, ATP2B4, DBH, PTH2R, ATP1A1, APTX, RCOR1, ETS2, KRT33A, CFD, TAS2R8, DSTN, HAMP, CCDC81, PENK, DIAPH1, GYS1, PTCH1, ESPN, INPP5A, SCNN1B, ANAPC13, LETM1, GP1BB, HIVEP3, BMP4, SMPD2, LBX1, PPM1H, CPA4, CD8A, NAIP, TBX2, ZBTB1, YIPF3, MED1, SLC39A1, MYO5A, GIPC1, GRP, CRISP1, ACTN2, PRY, UNKL, C1QL1, AGPAT4, APOL5, DOHH, XYLT1, MC4R, CLU, CDK5R2, HTR4, ZNF124, TOP2B, HDAC1, ADD2, BAAT, ACTL7B, GKN1, OS9, MBNL3, SLC38A1, SF3B5, MAB21L2, CCL25, RPL13, SDF4, VIPR2, KIF21B, KPNA3, HS3ST3A1, TMC6, MREG, RNASEH1, ADGRV1, ZNHIT2, TSPAN32, GABRB1, CD99, CD74, SMG5, MAST4, GCLC, EIF2AK2, KCNE1, JRK, TRIM10, DOCK1, CDK9, PBX1, ALDH9A1, RGS6, RSAD1, CD46, NDST4, ALDH1B1, MAGEF1, FZD7, CCDC88C, TSEN34, CD151, ARHGDIA, MED24, RPL22, ALDH6A1, ABLIM3, TAF15, LEPROTL1, CDK2AP2, HNRNPA0, SMR3A, HDAC4, PKMYT1, PROZ, PRDM1, PRSS21, TERT, TWF1, CHST2, NME6, WRNIP1, GNRH1, TMEM134, SLC2A6, COX6A2, GABRQ, ALK, HPX, NEURL1, SMARCD2, STIL, PACS1, MAD2L1, CCR1, ABI1, TNFRSF9, FCMR, DDX47, DKK4, EFCAB6, ADGRB3, SH3BP5, IDI1, HARS1, TNS2, CDIPT, MAGEA3, SLC6A7, VCL, ADGRB2, PRLH, PSMD10, GABRA1, GATA3, CTDP1, P2RX1, NUFIP1, NEUROG2, ZNF674, ACTN4, VPS13D, G3BP2, CD1A, PAK4, IFT74, PLA2G6, KRT18, HIPK2, EEF2, MYF6, CUL7, STMN4, CD79B, REST, PIGA, INSL4, COL17A1, LOXL3, SLC6A3, CSPP1, GLI3, ZFAND3, LLGL2, GDNF, RCL1, MATN4, USP13, CRYGA, OSBPL10, CKB, HOXC11, MMP27, TNRC6B, RACGAP1, DPYSL4, ZNF45, DDB1, MYO16, SCNN1D, ENPEP, EYA1, AVEN, PIGO, POMT1, DPYSL3, CD40, GPD2, YPEL1, PCDHGC3, CD14, RARG, PXMP4, PRDM16, GPR12, DPEP1, NHERF1, MMP20, EMILIN1, FADD, COQ4, RANGAP1, FAM107A, CLDN14, ATP1B1, PHACTR4, AKT3, CCR7, PHLDB1, CSTF1, ATG16L1, CD1C, RASL10A, MYRIP, REG1A, HRH1, SLC12A4, NLRP3, SHARPIN, SLC6A13, R3HDM2, EIF4B, MYH7B, CDH16, TAPBP, HDHD5, CD72, APOC3, CLDND1, E2F1, FCER1A, RAB36, SEMA4G, TECTA, ASL, THNSL2, BTBD2, SSR3, SLC25A11, SLC25A40, CLK3, PTPRS, SLC28A2, LDLRAP1, GYPC, HS1BP3, YARS1, GSPT1, NR2C1, TCL1A, FJX1, SEMA3G, PTH, RUFY1, DBF4, ASCL1, NUP62CL, TCTN2, KREMEN2, ALOXE3, ISCU, SEC23A, TGIF1, KRT35, TMEM51, LEFTY2, GFRA4, ACP2, SARS2, ERCC6L, PHOX2B, NUMB, TRO, FLNA, SLC12A5, TCF21, CAVIN2, REC8, TNFAIP1, RPL18, ZNF205, RAB25, ADAM8, GRIA3

Column: 13075_2017_1263_MOESM1_ESM.xlsx-Lincs_Signatures-Unnamed_17
Genes (382): PLN, PDHA2, LAP3, PSME2, TNFSF10, RAB23, ISG15, MYT1L, CD300A, OSBPL9, CD34, CASP6, ELSPBP1, NEU2, SIRT7, CAMP, COBLL1, PGD, FCGR3B, CCNA1, ZFP37, ADCK2, SFXN1, RO60, GYPC, APEX1, SERBP1, ERLIN2, CPAP, ATP6V1F, STK17B, NAP1L4, CYP11B1, LPGAT1, SST, CCR10, RFXANK, RNF24, PSMB9, CASP1, ABCE1, MARCO, CDK6, CSF2RA, ATP6V0E1, FOXD1, MAPKAPK5, UNC13B, HMGCS1, ROCK1, CHCHD7, UPP1, SH3BP1, FHL5, SLC2A8, LMCD1, TAS2R16, PIGF, TIMP3, KCNJ15, APOL1, ZNF264, PSME1, TRAF3IP2, PAK3, HRG, DNAJB4, ID2, GSTCD, NCF4, IFIH1, CEP170B, PTGFR, DUSP1, NDOR1, TMEM121, POU4F3, UBE2B, FZD3, OMD, FAM111A, RHCG, TEX264, ACTR2, RAB14, TMEM123, NFIL3, ZPR1, PLAC8, DDX25, NUDT21, USP25, NUP155, SP110, MBD2, HEPH, SNX10, TLR5, NUP43, PIK3R5, COX17, SLC2A5, SLC22A2, MXI1, F3, IFIT1, TLR2, DPM3, IFITM1, KRT23, IL1R2, TFAP4, PCDHA5, GBP1, SERPING1, DKC1, MCM7, DYNLT1, TAS2R8, REL, HRAS, TRIAP1, HRH4, NFE2, DET1, ETNK1, CTBS, VGLL3, PSMB5, LAMTOR5, RNF13, PTPN6, SCO2, ZMPSTE24, PDHX, FPR1, GPR161, NPC2, LY96, PHF11, ZNF701, BAZ1A, PMVK, RHBDF2, POT1, ST7L, LPO, PLP2, ASPM, TM9SF1, LCMT2, CORO1A, IFI16, PHTF1, PLAUR, IFI30, CD59, LTB4R2, SEC61G, DAPK1, PSMB8, NEDD4L, POLH, ENY2, CNTNAP1, TIMM10, FCER1G, CTSZ, IFI44, SERTAD3, OLR1, PCNP, DHRS9, MT1H, PSMD7, CLGN, ATP6V1C1, NDUFC2, TANK, LEPROT, IFIT3, SEMA5A, FANCA, STRA6, CDKAL1, DCTN4, CLEC2B, NXF3, FCN1, WFDC1, CLIC1, S100A12, FLT1, TMEM100, MAOB, LIG4, LRIT1, SERPINB8, PDE2A, ZNF286A, ARMC6, IFITM2, BANP, NMI, CTRL, IL7, IMPG1, MYO1D, DYNC1I2, RNASE6, MAP1LC3B, MPPED1, XPO6, SEMA4A, SOD2, POLR2F, NSFL1C, POLR2C, SLAMF1, CES2, CNIH4, FBXL5, SLC7A1, PDE8B, PRR13, SAT1, OASL, APOBEC3B, GADD45B, TMEM115, RTP4, RHO, STAR, ST3GAL6, ZNF672, GBP2, PPFIA1, CASD1, PDGFB, STK3, PLAA, DHX58, CTSB, SPHK2, MMP7, YEATS4, TOR1B, DECR2, HK1, GOLT1B, KLKB1, SP100, UBE3C, GPX5, PLSCR2, TRIM38, TMEM106C, CYB5R2, CDKL5, MTF2, BET1, ATF2, SRGN, CLMN, KCNA10, ANXA10, ISG20, MYB, RNF6, TRPV4, SPATA20, FLOT1, DUSP14, SCNM1, GRN, STAU1, ITM2B, FARP1, LY75, TBK1, MX2, NFKBIA, SLC4A7, MLYCD, SNCB, SH2B2, NDUFB1, IFI35, TXN, MCCC1, SELL, RASIP1, IGSF6, CRYBB3, POLR2K, USP4, CASP3, TLR1, CRYZ, CLEC4E, C8G, SLCO4C1, MRAS, RECQL, TNFAIP6, ZBTB10, CDA, JAM3, BLVRA, USP18, PYCARD, SERF2, SLC35E3, IRAK1, TXNL4B, UBE2N, WASF1, CBR3, WAC, GCA, IFI44L, BCAM, SAMD9, HERC5, WDR25, DUSP5, IL18RAP, MFN1, CSF3R, FNDC3B, LRRN2, CREG1, KIAA0753, PRP4K, LAG3, GABARAP, EXOC2, KARS1, TDRD7, LRRTM2, PLPPR2, OAS2, TTLL12, FOXJ1, RGS20, GGH, DUSP8, ALOX5AP, VEGFC, EGFR, RIGI, CCND1, SLC12A8, WIPF1, RALA, PRKN, CHRNA9, FCGR1A, GIMAP4, DRC4, BRF2, PDC, POMP, DLG1, KIF18A, BSG, RAP2A, TAP1, HDAC9, RABGAP1L, CNOT7, MMP27, CDC42EP4, HS6ST1, EVI2B, CEACAM4, FABP5, RIPK2, SERPINB1, LMBR1L, METTL5, PPEF2

Column: 13075_2017_1263_MOESM1_ESM.xlsx-Lincs_Signatures-Unnamed_18
Genes (366): DNAI2, CASP7, RBP3, PGF, APOA1, BCAS4, DIP2A, SDK2, KIF2C, PHF1, PARP11, ELL, RPL19, CLDN9, GSTP1, MBP, ADARB1, ARTN, ZFPL1, ISYNA1, HERC2, HIPK1, SMPX, USP21, CDC25A, MAX, SCRT1, HMGCR, ODF2, NDUFA5, CTBP1, GEM, STK4, HRH2, PUS7, MYL9, NBR1, R3HDM2, BCAR3, DLG5, GSE1, BRS3, GRB2, PRKCG, WDR1, CRYBB2, GFI1B, MRPL4, NKIRAS2, MYO6, FAHD2A, N4BP3, GJA9, SLC27A5, AP1S1, TRPM2, HPN, NCAN, GRIA3, ZDHHC4, INPP4B, ARL4D, OVGP1, RALGDS, GJA4, RIF1, EYA3, IARS1, LCAT, HSD11B2, RPL37, SRR, SLC43A3, RPL27A, RUVBL1, BAIAP2L2, PRY, GAL, RETREG1, GC, SLC39A4, ARIH2, ADGRF1, BRD3, KRT81, MAGEA10, DSG3, PRPSAP2, OGDH, GLP2R, SMR3B, SMAD6, DOCK1, SNRPB, HSD17B8, PAAF1, E2F1, RGS4, CRYAA, HECW1, ACTR5, PHKB, ROBO3, ZNF574, FAM110D, GLTP, BICD1, ERCC5, UBFD1, SLC27A3, ARHGEF10L, G3BP1, ADARB2, ADGRB1, UXT, SLC6A8, CLSTN2, LDHC, TCF4, SEPTIN10, FNBP4, SPG11, CLN3, WDR43, RPL15, U2AF2, IKZF3, LHX1, VPREB3, DSCAM, TCF12, FGF21, ARL6IP4, NPLOC4, CHERP, RELB, KLF15, PLEKHA5, PPP2R3B, TBC1D9, MGRN1, MYL6B, CHST2, DSN1, ENPP2, PXMP2, POLR2D, DDX47, CKB, RPLP2, OAZ3, ACAT1, CRNN, CNOT4, COPS2, CXADR, EXOSC7, CLDN17, MLC1, RNPEPL1, RNF39, URM1, KLF4, COL6A2, SIRT2, GPR32, SPOCK2, OPLAH, OTUB2, HPX, RAB11FIP1, NDRG2, CACNA1D, ABCD1, PTGER4, CXCR6, SERPINA5, RCC1, L1CAM, KLRB1, EHBP1, HYI, GJB5, APPL1, KCNJ12, ERBB4, CHRNB2, CSNK2A1, CLC, ZMIZ2, ZFR, G3BP2, SPOCK1, PKMYT1, TMEM35A, COX7A2L, DMAC2L, CD14, GLI3, ZNF207, ERLIN1, ZNF629, CHD7, SLC38A1, PDE4C, PTMS, PI4KA, GABRA3, CLOCK, COX6A2, DUSP6, ANOS1, NOP53, PRRG1, CDSN, ARFGEF1, ZNF576, SPOP, NAB1, RPL29, KCNB1, PLEKHA6, ZNF484, CSTF2, VCP, RPGRIP1L, ZRSR2, ECT2, CMA1, RIMS3, CREBBP, NUP85, TMEM51, DDX3X, GSTM3, INTS12, XRCC6, MIF, RPL36, FTSJ3, RAB5C, GLYAT, PDCD1, RPL32, CRABP2, EIF2AK2, NT5DC2, PER1, FOXO1, ZBTB18, STARD5, EDNRA, RPS28, VEZF1, FGF17, ITGA6, GYS2, CDK3, POMT1, CTNNA3, FBXO5, GPR6, DKK2, VPS26A, GOLM1, FGB, WDR77, HDAC3, LRRC49, LYRM4, NOD2, DMD, ZMYM4, ATP2B1, DCTN1, SALL2, RNF113A, CD7, LZTFL1, CDR2, CPB1, DHX30, AKAP1, PLTP, PTPRR, TOMM40, PANX1, CCAR2, SHOX, UBA52, CARHSP1, MTUS1, HEYL, GLB1, GSTM5, RNASET2, TCL1B, LONP1, MXRA5, ATP2B2, BCAP31, NAPG, ADCYAP1R1, CFI, PRG3, GPR37, ABHD11, MAN1C1, CHST1, KCNN3, ADORA1, ZZEF1, MAPK8, LAIR1, SART1, RPS8, RMI1, COLQ, SLC17A3, HMGB2, S100A13, SLC39A1, CES3, PPY, FBXO21, CAMK2A, USP10, CEP192, PAXIP1, KIFC1, RPL14, PTPN11, RALB, OSBPL3, PTGER2, PDGFC, CYBA, RGS7, HCN4, PRF1, PAX2, CCT8, LRTM1, KRT6B, FLRT1, WNT10B, ATP5F1D, CNOT6, RPL10A, ECHS1, PJA1, MAP3K19, HSD17B14, DGKI, IL5RA, SLC43A1, ARHGAP24, CSF2, PEX5, ATP8A2, MTMR11, ANP32A, SERPINA4, SLC29A3, AKR7A2, RPS5

Column: 13075_2017_1263_MOESM1_ESM.xlsx-Lincs_Signatures-Unnamed_19
Genes (276): FBXO42, ALG6, SHC1, LRCH1, CKS2, NLRP1, TCTN1, RAB11B, GTF2H4, GIMAP6, ARHGDIG, CIDEC, LILRB1, HMOX2, ORMDL2, GNPAT, PANK4, PUS1, CIRSR, FAM13B, FOLR3, MAP2K7, AANAT, CCDC93, CTSH, CLEC1A, UQCRC2, CLN5, DHPS, ACAA1, IFITM1, COL5A3, TFPT, PDE9A, FEM1C, NEU1, USP4, SCAMP4, RPL10, APEH, CBFA2T3, VIPR1, SPTLC2, ZNF557, SLC3A1, LAP3, ROGDI, ARAF, TGFBI, CD33, TRAK2, PABPN1, EIF2AK1, SF3B5, ATXN2L, SLC26A6, PTRH2, POU2F1, TXLNA, CKAP2, USP33, ECH1, HMGN4, GPATCH3, PHKA2, PROZ, SDF4, ADO, FUCA1, CHKA, NUDCD3, ORAI3, CILK1, SSR2, LGALS2, NDE1, HERC6, INPP5A, CNP, ZNF3, SNUPN, EXOSC5, ZNF155, CST3, PLA2G4C, TESK1, MOGS, TPP1, FAU, WDR19, DVL1, IRF8, OAS1, PCYT1A, ETV3, DECR2, VPS26A, MAL, RNASE4, ZNF629, SLC37A1, MICA, MGST2, MED25, RNF5, PIH1D1, ICAM2, MRPL34, UPP1, PPP1R11, RANBP9, MUC1, CREBL2, RDH5, SHTN1, NDST2, MRPL49, RANGRF, TMEM158, NT5DC3, DNASE2, PRKAR2B, MICALL2, VPS72, DNMT3A, HTR2B, WNT7A, BTN3A3, DACT1, TMEM134, SNRNP35, GPR183, N4BP2L1, ZFPL1, RUBCN, DDA1, RERE, TMEM208, NPHP4, EMP3, SPEN, SH2D3C, SMC4, POLM, UPF3A, ZC3H11A, MRPS18C, LGMN, RARS2, LIPA, MAP6D1, GAL3ST4, SPHK1, CCNL2, RBM5, ZSCAN16, EPHX1, ATP8A1, AKT1, PRDX4, TMX2, DNASE1L1, PIK3R5, APBA3, ZPR1, TXK, REC8, GPATCH1, PPCDC, TGM1, RGL1, RPS9, AP3D1, ITGA4, ABAT, PTPRN2, RELA, GGCX, MYCBP2, SIRT6, PIP4K2C, EFR3A, GPR18, NECTIN2, BAP1, NPDC1, PPFIBP2, JADE2, DENND3, MEF2C, TSC2, TNS3, NDUFB4, NRF1, ZNF224, CORO7, POLR2K, DYNLRB1, DMXL1, PIGC, NUP160, TGFB1, RABEP1, ATP6V0C, NADSYN1, RNF31, WDR41, GPX1, PQBP1, BLVRA, FAM135A, TIAM1, ABCA1, KLHL7, DUSP3, S100PBP, ZNF75D, CYB5R2, CD300C, MLF2, BRWD1, BAD, ANKFY1, FAM131A, MAFG, RETREG2, COL9A2, SLC27A3, SRGAP2, TOE1, TXNL4B, MCRS1, METTL4, KLHL18, TRIB3, GPX2, UGCG, KIAA0753, FBXO3, IPO4, PIN1, RNF114, CAPNS1, CSRNP2, ITPKB, DNM2, NOSIP, HARS1, U2AF2, EMD, RAD54B, RNF2, RNF40, N4BP2L2, B4GALT3, FAM13A, CACNB2, MTOR, AMBRA1, DLGAP4, LONP2, AHNAK2, ASCC1, PHKG2, ATP5MC2, SIRT2, NAP1L4, PLCL2, FNTB, MYL11, ARFGEF1, PITPNB, ESD, LHFPL2, MPPE1, ING4

Column: 13075_2017_1263_MOESM1_ESM.xlsx-Lincs_Signatures-Unnamed_20
Genes (288): NCAN, KCNA6, KCNC2, TRPC6, EHHADH, AP3B2, CMKLR1, ABCG2, RIPPLY3, CD84, PSPH, NXPE4, PAPPA, COLEC10, COL4A4, MAS1, BRINP2, TFAP2A, GRM6, TFPI2, ARHGEF28, EAPP, SIKE1, DOK4, KCNV1, SHANK2, RYR2, DNAH7, PAPSS1, HLTF, SPTA1, TRIM48, AKR1B10, KCNK2, WNT2, BRDT, PPP2R3A, LUZP4, ACTL7B, LAMTOR5, MAP3K20, SLC25A4, TREH, HMGB3, BUB1, H4C3, HP, USH1C, CHST12, LSM6, RAD51, MFAP5, CAPN5, IVD, CYP3A5, UNC5B, TCP11, AOX1, TAT, CUBN, FUBP1, CLPS, GALR1, PLBD1, FUT2, HOXC8, ZFP36L1, S100G, LRRC49, RAG1, EPN3, HAUS2, CAPN11, CHL1, DMC1, FABP7, FGF23, CCNA2, TJP1, FGB, MAGEB2, WNT5A, PRRX1, SMR3B, KRT38, THSD4, HTN3, CDH9, LRRC61, TAS2R14, GNAO1, CARTPT, MMACHC, SLC4A4, UBE2I, ZKSCAN3, RRAS2, DDX6, EN2, OR7A5, NGFR, DTWD1, NEDD4, SRC, NEU3, ABI2, ASS1, ENTPD4, GNAT3, ATP1B4, PYROXD1, THRAP3, NUAK1, SOSTDC1, PAPPA2, NAV2, TNP1, TLR5, SPAG11B, CYRIB, DUSP10, CYP1A2, NPHP1, PTPN3, F2R, NMRK2, RHBG, NPTXR, GABBR2, THBS2, HOXC6, USP49, MYO1A, THAP10, CAV1, SLCO1B3, YY2, BDNF, CCL11, SSX3, PFN1, TBX5, BPHL, MYRIP, PRL, GSTA3, G6PC1, NR2F2, MAB21L1, FGD1, C8B, HS3ST3A1, DMP1, ASTN1, PRPH, ADIPOQ, CYP4F11, RSRC1, KLRC4, PSG4, H4C1, TRPM3, CCDC15, SLC16A6, ZNF148, SPIN1, FUT8, CTNND2, CNGB1, HTR1F, MYL1, SATB2, IMPG1, HTN1, WNK1, SULT1C2, ELAVL2, TNNI3K, FBXO4, MET, XPNPEP3, LECT2, KRT81, HTR2C, CIT, ATP1B2, ATP8A2, TAS2R8, ALAS2, CSPG5, PAOX, CHRNE, PTMS, CCL16, ZNF430, EMX2, UPK2, CYP3A43, CLDN16, CEP55, OR10H1, KCTD17, SLC2A4, MC1R, CDH10, SGCD, IL12RB2, SEMA3D, CENPF, RORB, MS4A5, DPT, ELOVL6, AFF1, CDC25A, TOX3, FLRT1, LRRTM2, A2M, POU1F1, KCNE4, SERPINE2, DNAJC22, DMRT1, EMCN, ELOA, SLC18A2, FUT9, OVOL2, JAK1, TXN, IL4R, PAK3, SCNN1D, DEFA6, QSER1, GNA11, NR2E1, GCC2, DRP2, KCNK3, CGA, LZTS3, GML, KCNA5, S100A2, ZNF250, FGF7, GYG1, TRPS1, ROS1, RECQL5, AKR1D1, SCGB1A1, L2HGDH, DCN, CRCP, FLRT2, SP4, APCS, DOCK5, HTR1D, HS3ST3B1, ADM, EXTL1, SCML2, PLCE1, USF2, ALK, ENPP1, SPACA1, TLR3, CRYBB3, IFNAR2, ZFHX2, HELZ, ZNF423, AMOTL2, CFAP74, KIF1B, NUCKS1, DRC4, DCLK1, ART3, ZNF669, PECR, COL15A1, FOXF2
